Paper: PMC7131892 (part 141 of 222)
Gene lists read by software from the paper's tables and supplementary files (Rummagene). Names were converted to human gene symbols, whatever the organism studied; row order is not kept.

Column: NIHMS1554664-supplement-Sup_DataSet_4.xlsx-GO_PD_AB-Unnamed_18
Genes (227): AASDH, ABCG1, ABL1, ACKR2, ACSBG2, ACSM6, ADNP, ADORA2A, AK5, AKR1C1, ANGPT2, ANO6, ANXA1, AP3B1, AP4S1, ARHGEF2, ARIH1, ASF1A, ATG2B, ATP1A1, ATP2B4, AURKC, BBS9, BCL9, BRCA1, CALCOCO1, CALM1, CAV1, CD44, CDC14A, CDC42, CDHR5, CDKN2C, CHD8, CIRBP, CLASP1, CLDN18, CLDN7, CLIP1, CNTN2, CNTROB, CORO1A, CPE, CRH, CRLS1, CSF1R, CXCR2, CYBA, DBX1, DCUN1D1, DDHD2, DEF6, DHX15, DNAH1, DNM3, DPM3, DRD2, DRD4, DTNBP1, DYNLL1, DYRK1A, EEF1A2, EFNA1, ELMO1, ERCC8, EZH1, EZR, FGFR2, FNDC5, FPR2, GAB2, GABARAPL2, GBA1, GCM2, GLI3, GMCL1, GPCPD1, GPI, GREM1, GSK3B, GSTP1, GUCA1A, GUCA2B, HAPLN3, HDAC3, HIPK2, HK1, HMGB1, HSCB, ICAM2, IFNA7, IL17F, INS, INSR, IRF7, ITGB1BP1, ITPKB, JPH1, KCNIP3, KDM4B, KIF1A, LAMP1, LCP2, LIF, LRP6, MAP2K6, MAPK1, MAPK9, MED1, MEIOC, MS4A2, MTREX, MUSK, MYO16, NCK1, NLRP2, NME7, NOP56, NPAS2, NR1H3, NRL, NT5C3A, OGDH, OGFOD1, OXT, OXTR, P2RX6, P2RX7, PACSIN2, PDPK1, PDYN, PER1, PEX7, PFKM, PGM2L1, PHF23, PHOX2B, PI3, PIGG, PIK3C3, PIK3R2, PIN1, PLA2G7, PLAA, PLEK, PLS1, PLVAP, PPP1R15A, PPP1R16B, PPP4R4, PRELID3B, PRX, PSEN1, PTK2B, PXMP4, RAB26, RAB29, RABGAP1, RNH1, ROCK1, RORA, RTP3, SERPINE1, SESN1, SH2B1, SH3GL2, SH3PXD2A, SLC18A1, SLC1A6, SLC25A19, SLC26A9, SLC2A8, SLC32A1, SLC33A1, SLC35B3, SLC41A1, SLC4A11, SMAD4, SMARCC2, SNAP23, SNAP47, SNRPB2, SNRPD3, SOX9, SPAM1, SPR, SPRR1B, SQSTM1, STK10, STRN, STX3, STX4, SYT10, TADA1, TAPT1, TAS2R43, TBX21, TCAF2, TDP1, TGFB1, TGFB2, TGFBR2, THUMPD3, TLCD3B, TLR9, TMC8, TMEM175, TMEM43, TOPAZ1, TOR1A, TRIB3, TRIM28, TRIM5, TRMT11, TRMT13, TSEN54, TTYH1, TWF2, USP36, USP40, VCP, WDR48, WNT4, WNT6, WNT8A, ZFYVE16, ZRANB3

Column: NIHMS1554664-supplement-Sup_DataSet_4.xlsx-GO_PD_AB-Unnamed_19
Genes (221): ABL1, ACAN, ACLY, ACOT8, ACSF2, ACSM5, ADD2, AGO4, AK9, AKR1C3, ANO6, AP1M1, AP2S1, AP3B1, AP4B1, APOA5, ARFRP1, ARNT, ARTN, ASCC1, ATG16L1, ATP2B4, ATP8B4, AVPR1B, BARX2, BIRC2, BIRC3, BLZF1, BRF2, BRSK2, BST1, C1QTNF2, CALM1, CAV1, CBFB, CCR2, CD44, CD81, CDC42BPA, CDKN1A, CDON, CKS1B, CLN8, CPZ, CRLS1, CRMP1, CRYZ, CST1, CUEDC2, CUL1, CXCR5, CYLD, CYP2W1, DAPK2, DDX11, DLG1, DLGAP5, DNAJB12, DNMT3B, DPPA4, DTNBP1, DZIP1, ECT2, EFNA1, EHHADH, EIF4G1, ELOVL7, ENTR1, EZH2, FCGR3A, FGF8, FGFR2, FGFR3, FNTB, FZD3, GCK, GHRL, GNAI3, GUK1, HAP1, HBEGF, HCAR2, HK3, HKDC1, HSPA5, IFNA10, IFNA14, INPP5F, JAK3, JAM3, JMJD6, KCNE3, KCNH3, KDM2B, KDM6B, KIF22, KIF26B, KLK6, LEMD3, LEPR, LEPROTL1, LHX6, LIF, LRRK2, MAEA, MAP2K3, MAP4, MAP4K4, MAPK1, MEIOC, METTL22, METTL3, MFNG, MTOR, MYOF, NAA11, NCKAP1L, NEDD4L, NLGN1, NPC1L1, NSD2, OGA, OSR1, OTUB2, OXT, P2RX7, P2RY12, PANK2, PARP2, PDHB, PDPK1, PER1, PHACTR3, PHPT1, PKD2, PKIA, PLA2G3, PNPO, POLRMT, PPID, PPP1CB, PPP3R1, PPP4C, PREX2, PRKAR2A, PRKCH, PSD, PTEN, PTPRN, RAB2A, RAPGEF2, RFX4, RIOK3, RNF14, RNF168, RORC, RPA2, SAA4, SDC4, SELENOK, SEMG1, SGMS1, SHC1, SIGLEC15, SLC17A6, SLC1A1, SLC25A15, SLC25A17, SLC25A19, SLC25A33, SLC5A1, SLC66A1, SLC6A6, SMAP1, SMARCA4, SMO, SMUG1, SNCA, SNRPN, SOD3, SORBS3, SOX5, SPRR1A, SPX, SRSF5, STAU1, STK39, SUMO1, SYCP2, SYT10, SYT11, TACSTD2, TAS2R31, TGFB1, TGFBR1, TGFBR2, THRAP3, THUMPD3, TOR1A, TRIT1, TRMO, TRPM1, TRPM5, TSC2, TUBA1A, TUBG1, TXN2, USP13, VAMP5, VCL, VCP, VPS35, VTI1B, WBP11, WT1, XPR1, ZBTB7B, ZC3H8, ZFYVE16, ZMIZ2, ZNF346

Column: NIHMS1554664-supplement-Sup_DataSet_4.xlsx-GO_PD_AB-Unnamed_20
Genes (209): ACSM2A, ADGRF5, ADORA2A, AFTPH, AGBL4, AGT, AHI1, AHSA1, AK5, ALDH3A1, ALKBH5, ALKBH8, ANAPC4, APOA4, APOBEC2, APOF, ARAP2, ARF4, ASPM, ATAD2B, ATG5, ATP1A1, ATP2B1, ATRIP, ATXN3, BAIAP2L2, BAX, BBS1, BRSK2, BTRC, BUD23, C12orf57, CALM3, CAMK2G, CAT, CC2D2A, CCN6, CCR5, CD207, CD33, CDC14B, CDC50B, CDKN2D, CMA1, CMPK1, COG4, CPN1, CUL3, CYP26A1, DGKG, DLG1, DLX1, DTNBP1, E2F8, EEA1, EEF1A2, EFNA1, EFTUD2, ERBIN, EVL, FBL, FGF8, FLT4, FOXA1, GAL, GALNT11, GATA3, GATA4, GBA1, GBF1, GINS2, GLI3, GNAT2, GREM1, GRIN3B, GSTP1, GTF2F1, HIF1A, HK1, ICAM1, IFNA13, IFNA2, IL1A, IRF7, KAT6B, KCNC4, KCNN3, KIF14, KMT5B, LAT, LONP2, LRRK2, MAG, MAPK14, MAPT, MMACHC, MORN4, MYO7A, NALF1, NAPEPLD, NCKAP1, NCKIPSD, NDEL1, NEURL1, NEUROD4, NHERF1, NHERF4, NKX2-2, NOD2, NOP58, NSF, NSFL1C, OPN3, OXT, OXTR, P2RX1, P2RY12, PCNA, PCSK4, PDE4D, PEX5L, PIGS, PIK3CB, PIK3R2, PITPNM1, PLA2G3, PLD1, POLDIP3, POLR3H, PPCDC, PPM1A, PPP1R15A, PPP2R5E, PPP3CB, PRPF6, PRR5L, PTH, PTPRN, PWP1, RALBP1, RASGRF1, RBM4, RHOA, RNF10, RNF17, RPEL1, RTP1, RUVBL1, S100A14, SBF1, SELENOS, SIRT7, SLC25A1, SLC27A4, SLC2A13, SLC32A1, SLC35D2, SLC38A7, SLC4A7, SLC6A4, SLC6A6, SLC9A8, SMPD1, SNAI2, SNAPC2, SNCA, SNRPA1, SORBS1, SOX4, SOX9, SPRR4, SREBF1, SRI, STAP1, STX3, SUSD5, SYNE4, TAB2, TAL1, TAS2R38, TDG, TGFBR3, THRA, TIMP2, TKT, TMEM108, TNFAIP3, TNFRSF1B, TOMM22, TP53, TRMO, TUBA1B, TULP1, TWF2, UNG, USP19, USP48, USP8, VAMP4, VCP, VIL1, VPS33A, WIPI1, WNT4, WTIP, YBX3, ZBTB16, ZIC2, ZNF106

Column: NIHMS1554664-supplement-Sup_DataSet_4.xlsx-GO_PD_AB-Unnamed_21
Genes (195): ABCA7, ABCG1, ACSM6, ACTB, AGBL5, AGO2, AGT, AGTPBP1, AK4, AK9, AKT1, ALKBH1, ALKBH8, AP2M1, AP3D1, APOBR, APOC3, ARF4, ARG1, ARHGEF5, ARL1, ASPA, ATP9A, B2M, BBS1, BIRC3, BMP7, CACNA1H, CAMK2G, CAPZB, CCDC97, CCN3, CCT4, CDKN1C, CEACAM1, CIB1, CIT, CLEC5A, CRNKL1, CRYM, CTDP1, CTNNB1, CUL1, CXCL9, CXCR1, CYP1A1, DEGS2, DNAJC3, DTNBP1, DYRK1A, EDNRB, EED, EIF3D, ELL, ENY2, EPHA3, EPHA8, EZH1, FCGR2B, FGF9, FTO, FTSJ3, G6PC1, GABARAPL2, GAL, GALK2, GATA4, GATA6, GNA15, GPR65, GUCA1A, GZF1, HAMP, HAP1, HAPLN4, HDAC2, HGF, HMG20B, HMGB1, HNF4A, HYAL2, IFNA1, IFNA17, IFT172, IL17A, IL36R, INS, ITGB6, JAK2, JOSD1, KCNIP2, KCNQ1, KIF24, KITLG, KLK14, LCE3A, LIMD1, LOX, LRRK2, LTK, LZTS1, LZTS2, MAL, MAPKAP1, MAPT, MEAF6, MGST2, MPV17, MTOR, NFIB, NFKB2, NKX6-2, NLGN1, NMU, NR2E1, NT5C, P2RX2, PAX2, PCNA, PGM2, PHACTR3, PIGH, PIK3R2, PLSCR4, POR, PPP4R1, PRELID1, PRKAG1, PRKCZ, PRMT8, PTPRN, RAB23, RAB26, RAB31, RAB7A, RAD23A, RANGRF, RAP1GAP, RAPGEF2, REEP2, RFC3, RHOA, RIPPLY3, RNF169, RNF40, RRP8, RTN4R, RUNX3, SBF1, SCLT1, SCPEP1, SCT, SELENOK, SGIP1, SHH, SLC19A3, SLC1A2, SLC25A17, SLC26A1, SLC2A13, SLC45A3, SLC7A6, SMO, SNPH, SOX9, SPG21, SPTSSB, SRF, SRPK1, STX10, SUN2, SYBU, SYNE2, SYT5, TARBP2, TAS2R60, TBC1D17, TESC, TGFB3, TGFBR2, THUMPD2, TNFAIP3, TP53, TPI1, TPR, TSPO, USP14, USP2, USP36, VPS4A, WNT6, YTHDF2, ZC3H12A, ZDHHC8, ZNF385A

Column: NIHMS1554664-supplement-Sup_DataSet_4.xlsx-GO_PD_AB-Unnamed_22
Genes (185): ABL1, ACSF3, ACSM4, AGO4, AK8, AP2A1, APOA1, APOBEC3A, ARHGEF1, ARHGEF5, ARRB2, ATG5, ATP11B, BASP1, BCL10, BMP5, C9orf72, CABIN1, CAD, CALCA, CCR1, CD59, CDK5, CELF4, CEP43, CHRNA7, CLIP3, CMPK1, CNNM4, CNTNAP1, COQ7, CPXM2, CRHR1, CRTC1, CUL7, CYP1A2, DERL2, DHH, DLL4, DNAJC27, DPYSL3, DRD2, ECH1, EDN1, EFNA1, ENSA, EPHA1, EPHA4, ERBB3, ETAA1, F7, FBP1, FGFR1, FGFR4, FKBP1A, FNIP2, FSTL3, FZD3, GATA2, GIPC1, GNL3, GRB10, GRHPR, HDAC4, HIPK2, HNRNPU, HYAL2, IAPP, IFNA4, IFNA7, IL17F, IL18RAP, IL4R, IRAK2, JAK2, KCNA1, KCNE3, KCNJ2, KCNJ5, KDM4C, KRT10, LAYN, LDLR, LPA, LRP6, MAP2, MCRS1, MTOR, MYO7A, NCK1, NECAP2, NEK1, NGEF, NR2E1, NUMB, OCA2, OPTN, OTUD4, P2RY12, PBLD, PDE4A, PDGFB, PHGDH, PIGG, PIGH, PIK3C3, PIK3CA, PLA2G4C, PLEKHM1, PLK4, POLI, POLQ, PPP1R1B, PPP1R9B, PRDM13, PRKCH, PRKCI, PRKN, PSD, PSME4, PTPRU, RAB43, RAP1GAP, RARB, RC3H2, RNF7, ROCK1, ROCK2, ROS1, RTP5, RTRAF, SCD5, SCP2, SDC1, SFTPA1, SHPK, SIX2, SLC19A3, SLC22A2, SLC25A17, SLC32A1, SLC37A2, SLC3A1, SLC67A1, SLIT3, SMAD7, SMO, SNRPG, SNW1, STAU1, STK39, STUB1, STX4, SYT1, TAB2, TBP, TGFBI, TGFBR2, THBS1, THUMPD2, TIMP2, TMEM107, TMEM201, TRARG1, TRMT10A, TSPAN14, TSPAN32, TSPO2, TUBA1B, UBR2, UCHL1, UQCC1, USP14, USP4, UTP6, UTS2R, WDR12, WDR81, WNT4, ZAP70, ZBTB7B, ZFP36L1, ZP4, ZPR1, ZSCAN10

Column: NIHMS1554664-supplement-Sup_DataSet_4.xlsx-GO_PD_AB-Unnamed_23
Genes (179): ABHD17B, ACSM5, ADORA1, AGT, AGXT2, AK4, ALKBH3, AP1S1, AP2M1, APOBEC3F, ARID2, ASCL1, ASH1L, ATP8B3, AURKA, B3GNT5, BRINP1, BRSK2, CALY, CD40, CDC42, CDH2, CDK1, CDK4, CDK5RAP1, CLEC16A, CSNK2A2, CTSA, CUL3, CX3CR1, CXCR2, DRD3, DZIP3, EDN1, EIF2AK2, EPHA6, FBXL2, FGF2, FGF21, FMO2, FTO, GAL, GCK, GNB1, GNPAT, GREM1, HES1, HIF1A, HMG20B, HNRNPM, HRC, HSPA5, HYAL2, ICAM1, IDH1, IFNA14, IFT140, IL1A, IL1R2, INPP5F, INS, ITIH4, KCNA1, KCNJ2, KIF23, KPLCE, KRR1, LAMP3, LAMTOR3, LCT, LDLR, LIN28A, LMAN1, LMAN2, LMF1, LRRC8A, LRRFIP1, LY96, MAIP1, MAPK1, MAPK14, MAPK3, MAPT, MECOM, MESD, MMS22L, NCOA5, NDEL1, NGFR, NKX6-1, NLGN1, NME6, NMU, NOTCH2, NPY2R, NR1H3, NRP2, NSFL1C, NTRK2, NUP210L, OGDH, P2RY12, PARP1, PAWR, PCDH15, PDE4A, PEPD, PEX11G, PHYH, PIK3CB, PIK3R2, PKD2, PKIB, PLEK, PLPPR5, POLB, POLD2, POLR3G, PPM1A, PRDM1, PSD, PSEN2, PTPN22, RAB27A, RAB29, RAB39A, RANBP3, RFT1, RHOA, RORA, RPE, RTP2, SBF1, SCAMP1, SCAP, SERPINE2, SF3A2, SFRP1, SH3GL2, SIRT2, SLC17A7, SLC25A12, SLC25A26, SLC32A1, SLC37A4, SLC38A7, SLC9A3, SNCA, SNRPD1, SNX21, SNX24, SOX5, SQSTM1, SRF, SRPRB, ST14, STAT3, TAL1, TARBP1, TARBP2, TBX21, TCP1, TEPSIN, TLN1, TNIP2, TP53INP2, TRMT10A, TRMT44, TSPAN8, TULP1, UBE2D1, UNKL, USP10, USP33, WDR82, WNT3A, WT1, ZFP36L1, ZPR1

Column: NIHMS1554664-supplement-Sup_DataSet_4.xlsx-GO_PD_AB-Unnamed_24
Genes (175): ABCA7, ABITRAM, ACBD5, ACP5, ACSM2A, ADORA1, AK8, ANO3, APOA5, AQP7, ARG2, ARHGEF2, ARID5B, ARL1, ATP6V1B1, BAG4, BMP7, BTBD9, CBR4, CDYL, CLN3, CLTB, CLTC, CPA4, CTNNB1, CXCR6, CYBRD1, DCLK1, DGCR8, DGKA, DLG1, DLX2, DNAJB6, DNAJC3, DNMT3B, DNTT, DRD4, EDNRB, EHD1, EIF2B3, EPCAM, F7, FBXW11, FOXA1, FOXN4, FZD5, GATB, GBA1, GBP1, GCK, GDAP1, GFAP, GREB1L, GTF3C2, HAP1, HCAR2, HDAC5, HDAC7, HERPUD1, HES5, HID1, HIP1R, HNF1A, HPR, HSP90AB1, IDE, IFNA13, IGSF9B, INSR, ISYNA1, ITCH, ITIH1, JADE2, KCNAB2, KCNC1, KCNE3, KCNIP3, KCTD7, KDM3A, KIF20B, KIF23, LAMTOR2, LDB1, LEF1, LGALS3, LOXL3, LRRK2, LTBP4, MAP1LC3B, MAP2, MAP3K7, MBD4, METTL3, MGMT, MORN4, NCOR1, NEURL1, NME9, NPS, NR2E1, NRG1, OCA2, OGFOD3, OSBPL3, OTUD7A, P2RY12, P4HA1, PAEP, PER3, PHF5A, PIGU, PLA2G4C, PML, PPARD, PPM1F, PPP1CA, PPP1R16B, PPP2R5A, PRDM2, PRKACA, PSEN1, PSMC2, PTGS1, PURB, RAB11FIP5, RAB23, RAF1, RELA, RIC1, RNF4, RORA, RPEL1, RPS27A, RRP9, RSF1, SART3, SAXO1, SCP2, SDCBP2, SETX, SF3B5, SIRT2, SLA2, SLC1A6, SLC26A1, SLC26A2, SLC36A1, SLC5A6, SNAP23, SOX17, SPRY2, STYK1, TACR1, TAS2R50, TGFBR2, TGFBR3, TGM2, THOC1, THRB, TPX2, TRAF1, TRAT1, TRIO, TRMT44, UBE2D1, UNC13B, USO1, USP31, VAMP8, VAX1, VCP, WDR4, WNT2, YBX1, ZNF423

Column: NIHMS1554664-supplement-Sup_DataSet_4.xlsx-GO_PD_AB-Unnamed_25
Genes (167): AAK1, ACOD1, ACSM4, ACTB, ADCY7, ADGRG6, ADRB1, AKT1, AP3M1, APOA1, APOA4, APOBEC1, APP, AQP3, ARID1B, ATG16L1, C1QTNF3, CACNA1H, CBFB, CDC37L1, CDH2, CDK12, CEBPB, CHRNB4, COMT, CRISP1, CSK, CYP26A1, DAO, DMTN, DNM2, DPM3, DRD2, DRD4, DYNLL1, EBNA1BP2, ECT2, EDN1, ELAVL1, ELF5, EOMES, EPHB2, EPHX2, ERCC8, FCGR1A, FERMT2, FGF21, FGF8, FMN1, G6PC3, GNAS, GPC1, GPER1, GPNMB, HIPK2, HTR1B, IFNA17, IHH, IL4R, ILF3, INPP5A, INS, IPCEF1, IRF7, ITCH, ITIH4, IVNS1ABP, JAK2, JKAMP, KCNC3, KCNE3, KDM4B, KDM8, KIFC3, LAMB2, LILRB4, LRRK2, LUC7L3, MAFB, MAL, MAPK3, METTL2B, MINDY2, MINDY4, MTOR, MTPAP, MYO3B, NKX6-2, NME1, NPR1, NT5E, NUDT13, OSR1, P2RX7, PARK7, PCTP, PDPK1, PEX11G, PFN2, PICK1, PITX3, PKP4, PML, POLD1, POLR2G, PPP1R37, PPP1R9B, PPP2R2D, PPP2R5B, PPP3CB, PRKCI, PRKCQ, PROX1, PRPF8, PSEN1, PYGO2, RAB17, RAB29, RBBP5, RCAN3, RELA, RGP1, RGS2, RPS3, RPTOR, SCARB1, SERPINB3, SFRP1, SLAMF1, SLC17A7, SLC1A5, SLC26A7, SLC35B2, SLC3A1, SLC44A2, SMAD9, SMARCA5, SMARCD3, SNRPE, SNW1, SPACA9, SPRR2F, SRD5A1, SRF, STK39, STOML1, STRIP1, SYT11, TACR2, TAS2R13, TGFB3, TLR4, TNK2, TOM1, TOR1A, TRPM4, TUBA1B, TYRO3, ULK1, USP7, VIL1, WDR18, WDR4, WTIP, XCR1, XRCC1, ZDHHC2

Column: NIHMS1554664-supplement-Sup_DataSet_4.xlsx-GO_PD_AB-Unnamed_26
Genes (159): ACHE, ALKBH4, AMH, ANO6, AP2M1, ASCL1, ATP6V0E1, ATP6V1D, ATP8B3, BAG1, BBOX1, CABIN1, CAT, CCR9, CCT4, CDKN2B, CFHR2, CHMP5, CHRNA7, CHRNB4, CLIP3, CLN8, CNDP2, CNGB1, CTDNEP1, CUTC, DCP2, DHX30, DKK1, DLG4, DMPK, DNM3, DRD2, DTYMK, EFHC1, EIF3E, ELOVL7, EMILIN1, FCF1, FERMT2, FGF7, FMNL2, FUOM, GDAP1, GOLPH3L, GREM1, HOXB7, HSP90AB1, ICAM1, IFNA4, IKBKB, IL6, ITCH, ITGA8, ITIH1, JPH4, KARS1, KCNC4, KCNH2, KCNQ5, KDM4A, KLF4, KMT2A, LAPTM4A, LMBRD1, LPCAT3, LRIG2, LTK, MAEL, MAGOHB, MAPT, METTL2B, METTL3, MYO1B, NEDD4, NEDD4L, NKX6-1, NME2, NR2F2, NRP1, NRP2, OPTN, OSBPL2, PARP10, PDCD1, PEX16, PEX7, PIK3R2, PIP5K1A, PKD2, PPARD, PPP1R12A, PRELID3A, PREX2, PRKCI, PRKCQ, PRPF19, PSEN1, PTGES3, PTPN21, PTPN23, QKI, RAB3GAP1, RAD51, REST, RHOQ, RNF126, RNF4, RO60, RPE65, RPS2, RPS27A, RRAS, SART3, SCARB1, SCN8A, SEMA3A, SENP2, SETD1A, SFRP1, SLC17A7, SLC1A1, SLC1A6, SLC25A26, SLC28A1, SLC37A4, SLC6A6, SLC7A11, SMARCAD1, SNCA, SREBF1, STAT3, STRBP, SYT4, TACR2, TAS2R40, TDG, TET3, TGFB1, TICAM1, TM7SF2, TNFAIP3, TOLLIP, TRMT10B, TRPC7, TRPV5, TUBA1A, UBC, USP42, UTS2R, VAMP4, VAMP8, VDR, WIPI1, WNT11, WNT3A, WNT4, WNT9B, YY1

Column: NIHMS1554664-supplement-Sup_DataSet_4.xlsx-GO_PD_AB-Unnamed_27
Genes (149): ABHD17B, ADAT1, ADGRL1, ADRA1A, AGO4, AGTPBP1, AKAP8, AKR1A1, ALKBH3, ANAPC4, ANXA7, AP4B1, ARFGEF2, ARL1, ATP2B4, ATP6V1B1, ATP7B, ATP8B2, BAX, BLOC1S5, BTBD8, CACNA1H, CALM1, CAMK2G, CAT, CAVIN1, CBR3, CCT4, CD79A, CD84, CDHR2, CDKN2A, CMKLR1, CPEB3, CTLA4, CTPS1, CUL1, CXCR2, DLG1, DLG2, DLX2, DLX3, DNAJA1, DNAJC5, DRD3, E2F7, EDN1, EGLN3, EIF2B4, EPB41, ERBB3, FBXW11, FGF8, FKBP1B, FLRT3, FLT1, FOXC1, GGT1, GOLGB1, GSK3B, GTF3C3, HMGCR, HRH2, HSP90AA1, HSPA8, ICAM1, IFT122, IL17B, INPP5F, JAM3, KAT2A, KITLG, LFNG, LSM1, MAP3K5, MAPK1, MT3, MYDGF, NCKAP1L, NEIL1, NOD2, P3H4, PDP1, PIGK, PIKFYVE, PLEK, PLRG1, PON3, PPP1CB, PPP1R16B, PRMT1, PTPN18, RAB17, RAB27A, RAB2B, RACGAP1, RBPJ, ROCK1, SATB2, SDC4, SERPINB3, SLC14A2, SLC1A1, SLC1A2, SLC26A1, SLC26A2, SLC35B2, SLC46A1, SLC4A10, SLC50A1, SLC6A11, SLC9A8, SP100, SP7, SPAG6, SRSF9, STARD3, STAT3, STBD1, STPG4, SYBU, SYT5, TAS2R46, TCP1, TENT4A, TEX101, TGFB1, THOC1, THRB, TRMT10B, TRMT2A, TRMT61A, TSC1, TUBA1C, UBC, UBE2D1, UHRF2, UNC13D, URI1, USP1, USP33, UTP20, WDPCP, WDR62, WNT3, WNT4, XCL1, YAP1, ZFYVE26

Column: NIHMS1554664-supplement-Sup_DataSet_4.xlsx-GO_PD_AB-Unnamed_28
Genes (153): ABCG1, ADAM20, ALAD, ALDH8A1, ALOX5AP, ANK2, AP2A1, APOBEC3C, APTX, ARHGEF5, ATP10D, BAX, BIN1, CASP3, CBLIF, CCL24, CCR7, CD59, CDC14B, CDC42, CEACAM1, CLTA, CNTF, COA1, CPM, CTSK, CUL1, CXCR5, CYP2D6, DBH, DDB1, DISC1, DNM2, DRD2, EDC3, EDN1, EGLN1, EIF2B4, ENHO, ENO3, FBXW11, FDXR, FGF2, FSCN1, GAD1, GBF1, GHSR, GNA12, GPR35, H1-8, HAMP, HDAC4, HID1, HIP1R, HMOX2, IKBKB, INHBA, INTU, IRAK3, ITCH, JADE1, KCNA6, KDM5A, KIR2DL4, LARP4B, LCMT2, LGALS13, LMBRD1, LPCAT3, MED1, MEGF8, MFGE8, MOB4, MPHOSPH10, MSH2, MTA3, MZB1, NALF1, NEIL2, NGFR, NKX2-5, NME6, NPC1, NSFL1C, OTULIN, PAPOLG, PDE8A, PDGFRL, PDHB, PEX6, PFKM, PIGL, PIK3R2, PLA2G2D, PLD1, POLD4, POLR3GL, PPME1, PPP2R1A, PPP3R1, PRDM7, PRMT5, PROX1, PSMC5, PTCH1, PTK2B, RAB14, RAB17, RACGAP1, RANGAP1, RHOA, RHOQ, RIOX2, SCARB1, SELENOS, SERPINF2, SF3B1, SHH, SIRT4, SLC26A7, SLC35B2, SLC38A1, SLC6A3, SLC6A4, SLIT2, SMARCA5, SOX9, SPG7, SPINT2, SRI, STK39, SUN5, TACR1, TAF2, TAS2R43, TH, TIE1, TP53BP1, TRAF1, TRMT11, TRMT61A, TTC1, TUBG1, UBE2Q1, UBXN2A, USP46, VAMP2, VWF, WDR35, WIPI1, WNK1, XAB2, XRN2

Column: NIHMS1554664-supplement-Sup_DataSet_4.xlsx-GO_PD_AB-Unnamed_29
Genes (145): ABCC3, ACTN2, ADAM30, ADAMTS13, ADORA1, ALKBH8, ANO4, APOA1, ASH2L, ATAD2, ATOH1, ATP5PO, ATP7B, ATP8B4, AURKA, AVPR1A, BAG2, CCDC66, CCN1, CCR8, CDA, CDK5, CHIA, CLN3, CSF3, CTSV, CUL4A, CWH43, CYSTM1, DICER1, DNAJA1, EDN2, EHHADH, EIF2B2, EIF4G2, EPHA8, ERLIN2, ERP29, ETV2, FAM161A, FASN, FERMT2, FGD3, FGF20, FGFR1, FGFR2, FKBP1B, FSCN1, GATA2, GCH1, GGA3, GLIS2, GNAS, GTF3A, GZF1, HACL1, HHIP, HIPK2, HNF4A, HRC, HSP90AA1, ILK, INAVA, INSR, IRAK3, ITCH, JAK2, JMJD1C, KAT2A, KCNAB1, KCNJ16, KCNS2, KEAP1, KRT8, LCMT2, LOXL1, MCU, MEF2C, MET, MEX3B, MICU1, MTOR, MTSS2, MXD1, MYO7A, NCR1, NFIB, NFKB2, NIN, NRP2, NUGGC, NUMB, P2RX7, PAK1, PDE4DIP, PDILT, PIAS4, PIK3CA, PLEK, PLEKHA1, POLD4, PPP1R37, PPP2R2A, PPP2R2C, PRDX6, PRKACA, PRKCZ, PTBP2, PTH, PTN, PTPRK, RACGAP1, RARB, RC3H2, RDH10, ROCK1, RPGRIP1, RRP36, SERINC1, SETD6, SFTPC, SH3PXD2A, SHH, SIKE1, SIRT2, SLC13A4, SLC26A2, SLC44A3, SMARCD1, SPRED1, STRN, SYNPO2, SYT11, TAB1, TARBP2, TAS2R31, TENT4B, THUMPD1, TNK2, TRMT61B, TRPC6, TULP3, TYMS, UFSP2, USP13

Column: NIHMS1554664-supplement-Sup_DataSet_4.xlsx-GO_PD_AB-Unnamed_30
Genes (141): ABCG1, ACAP1, ACKR4, ADAM15, AFP, ANTKMT, ARF6, ARHGAP28, ARHGEF4, ATP1B3, ATP8B1, AVP, CCT7, CD33, CLTC, CLU, CNOT11, COL1A1, CORO1B, CXCR2, CYLD, DAGLB, DCAKD, DCHS1, DLG4, DMPK, DNAI1, DOCK4, EPHB6, ERLEC1, FASN, FGFR3, FKBP1A, FKBP8, FN1, FSCN2, GAK, GALNT11, GHRHR, GLO1, GNA11, GNAT2, GPAM, GPLD1, GRIN3B, GTF3C4, HAVCR2, HDAC4, HEXIM2, HKDC1, HOXB4, IL24, IPO5, IQCF1, ITGB5, KCNMA1, KDM2A, KIF18B, KMT5C, KRT19, LMAN1, LPXN, LRRK1, LRRK2, MAP2, MCF2L2, MEF2A, MINDY1, MRPS11, MTA2, MTNR1A, NOD2, NR4A3, NRG1, NTRK2, P2RX4, P2RY12, PASK, PEX5L, PICALM, PIK3C3, PIK3CA, PIN1, PLA2G2D, PLAU, PLD1, PMP2, POLR3GL, PON3, PPP1R17, PRIM1, PSEN1, RAB11FIP3, RABL2B, RAE1, RANGRF, RBX1, RFT1, RIOK1, ROCK1, RRP15, SCARB2, SCFD1, SFTPB, SHROOM3, SLA2, SLC1A3, SLC25A12, SLC25A38, SLC33A1, SLC35B2, SLC60A2, SLC75A1, SMAD4, SMO, SNRPD2, SOX1, SPN, SSTR5, STX16, SUDS3, TAS2R38, TBR1, TET1, TET2, TGFB2, TJP2, TNK2, TOM1L1, TRMT10C, TRMT61B, TTPA, TXNRD1, UBE2D2, UBE2D4, UCP1, UNKL, USP5, VAMP4, WAPL, ZFP36L1

Column: NIHMS1554664-supplement-Sup_DataSet_4.xlsx-GO_PD_AB-Unnamed_31
Genes (140): ABCA1, ABHD17A, ACTB, ADAM21, ADAR, AGT, ALKBH2, AOC3, ARID5B, ASCL2, ATG14, BBS2, BST1, CASP8, CCND1, CCR3, CDC42, CEACAM8, CENPV, CHRNA3, CLTC, CPO, CSK, CYP2A6, CYP3A5, DCSTAMP, DCTPP1, DLG1, DLX5, DNM2, DNTT, DRD2, DYDC2, EMG1, ENY2, EPB41L3, ERLEC1, EZR, FCER1G, FERMT3, FGF22, FNBP1L, FTO, GOT2, GREM1, GSK3B, HACE1, HIF1A, HK1, HOOK2, HSD17B4, HSPD1, HSPE1, HTD2, HYAL2, HYCC1, IARS2, IHH, IL6, JAK2, JPH2, KCNS2, KIR3DL2, LEF1, LIF, LRRK2, LSM4, MAPK8IP1, MMP24, MPV17, MTFMT, MTHFR, MUL1, NCOA5, NME1, NOX4, NSUN3, NSUN4, NUCKS1, P2RY1, P2RY6, PARD3, PDCD4, PDCD6IP, PDE6C, PEAR1, PEX16, PHLPP1, PKIG, PLD1, PLS1, POLM, PPP2R5B, PPP2R5C, PPP6R1, PRDM16, PRDX5, PRDX6, PROM2, PRTN3, PSEN1, PTPN6, RACGAP1, REM2, RFX4, RHOD, RNF4, ROR2, SACK1D, SELENOK, SENP6, SHH, SHOC2, SLA2, SLC1A2, SLC1A4, SLC26A9, SLC2A5, SLC32A1, SLC35A1, SLC60A1, SLC7A11, SMARCD1, SOD3, SYT11, TACSTD2, TFAP4, TGFBR1, TNNI3, TOPAZ1, TOPORS, TRAPPC3, TRMT112, TSPAN14, UBA52, UBB, UBE2K, USP40, VPS35, YTHDF2

Column: NIHMS1554664-supplement-Sup_DataSet_4.xlsx-GO_PD_AB-Unnamed_32
Genes (132): AAMP, AGBL3, AHR, AMPH, AOC2, ASB1, ASCL1, ATP9B, ATXN7L3, B4GALT1, BAIAP2L2, BAX, BCCIP, BMP2, BMPR1A, BST1, BTAF1, CAPN3, CAVIN3, CCDC88A, CCR4, CD96, CEP290, CLEC5A, CLU, CNN1, CPEB1, CRB2, CTNNB1, CTSH, DERL3, DGKD, DPY19L2, DPYD, DUSP22, EDN1, EFL1, ELP1, EPHA1, ESM1, FASTKD2, FER, FGD4, FOLR1, FZD4, GAL3ST1, GHSR, GPR107, GREB1L, HENMT1, HES1, HES5, ICE2, IDH1, IL36A, ITPR1, JPH2, KCNE3, KCNJ6, KHDC4, KLHL42, LAMTOR3, LRP6, MAML3, MEN1, METTL6, MNT, MOCS3, MOK, MTDH, MYO1B, NDOR1, NFIL3, NGFR, NLK, NME2, NR4A2, NRP1, NUP54, P4HA3, PAWR, PGR, PHF2, PICK1, PIK3CA, PLA2G10, PPP1R9B, PRKCE, PSEN1, PTEN, PTPN23, PTPN3, PTPRB, RAB3GAP1, RAB7A, RAPGEF3, RIC3, RIOK3, RNF34, RPS6KA5, SCP2, SFRP4, SH3GLB1, SLC13A4, SLC25A2, SLC26A11, SLC29A4, SLC35B3, SLC67A1, SLC6A1, SMC3, SMO, SMPDL3B, SOCS3, SPI1, STARD9, STAU1, STX4, SYK, SYT4, SYT5, TBC1D22A, TESK2, TRARG1, TRMT1, TRMT10C, UBAP2L, URI1, USP4, VSNL1, WDR1, YWHAG

Column: NIHMS1554664-supplement-Sup_DataSet_4.xlsx-GO_PD_AB-Unnamed_33
Genes (130): ABCG1, ACOD1, ANAPC5, ANO6, AP1M2, ATN1, AVP, BAG4, BCAS3, BST1, BUD23, CALR, CAPZB, CCR10, CDHR5, CEACAM1, CLTB, COPA, CRTAC1, CRYAB, CSNK2A2, CYLD, CYP27B1, CYP2C18, DMRTA1, DOC2A, DPYD, EFNB3, ENG, ENTPD4, EPHA8, FBL, FCER1G, FCER2, FEZF2, FFAR3, GDI2, GNB4, GNPAT, H3-3A, HIF1A, HPS4, HSP90AA1, HSP90AB1, IL33, ITCH, ITK, JAM3, KCNB1, KDM4E, KLK8, KRI1, LRP2, LRP6, MAS1, MBD3, MED20, MEF2A, MFRP, MFSD2A, MINDY3, NDUFAF2, NMUR2, NPNT, NR2F2, NSUN3, NSUN6, NT5C2, OPRK1, OR1A2, OTP, P2RX4, PABPC1, PANK2, PARP1, PATL2, PEX5, PFKM, PHACTR1, PKIA, PLD6, PLEK, PLOD2, PNKD, POMZP3, PPP2R1A, PRDM14, PSMC5, PXN, RAB3GAP2, RANGAP1, RELA, REN, RIT1, RIT2, RNF126, RPTOR, SCO1, SELENOS, SERP1, SETDB2, SIDT2, SLC25A10, SLC25A19, SLC33A1, SLC36A1, SLC38A1, SLC6A20, SMARCA4, SMARCC2, SMC3, SNCAIP, SPG11, SRPK2, STAT6, STK10, STX3, TBCC, TIRAP, TPP1, TRIB2, TRPM4, TUBG1, TULP3, UBR4, VAV3, WDR48, XRN2, YTHDF2, YY1

Column: NIHMS1554664-supplement-Sup_DataSet_4.xlsx-GO_PD_AB-Unnamed_34
Genes (128): A4GALT, ABCD4, ABL1, ACO1, ALDH3A1, ALDOB, AMIGO1, APOBEC3D, ASAP1, ASS1, ATG14, ATP8B1, AURKB, BAG3, BRAF, BTBD1, CAMK2A, CD40, CDC23, CDC42, CEPT1, CHRM3, CNDP1, COPB1, CRYZL1, CSNK2A2, CTNNB1, DHH, ENHO, EPHB1, ERBB2, EZH1, FAP, FASN, FBN1, FERMT1, FMNL1, FZD2, FZD3, GATA3, GJB5, GNA12, GREM1, GRIN1, GSK3B, ID4, IL19, INS, JAK2, KAT2A, KCNE2, KCNK2, KDM2B, KDM8, KIF3A, KIF3C, LDB1, LLGL1, LOXL2, LRRC8C, LTBP4, MAPK14, MBNL1, MEIOC, METTL3, METTL6, MICAL1, MLEC, MOV10L1, MTMR3, NCBP1, NGDN, NRG1, NT5M, OSR1, OTX1, PACSIN2, PDE4D, PDGFRB, PDYN, PHACTR2, PIGZ, PITPNM2, POLN, PRELID1, PSMD14, PTK2B, PTN, PTPRE, PTPRH, RAB21, RASGRF1, RHAG, SCLT1, SDF2L1, SETD1B, SFN, SFRP1, SIRT2, SIX2, SLC26A6, SLC27A2, SLC4A10, SLC50A1, SLC6A18, SLC7A10, SPARC, SPP2, SREBF1, STARD4, SUMO1, TACSTD2, TBC1D14, TBX21, TGFB1, TIGAR, TNIK, TRAF6, TRMT9B, TRPM2, TRPM4, TXK, UIMC1, VDR, VSX1, ZC3H12A, ZFP36L2, ZP1

Column: NIHMS1554664-supplement-Sup_DataSet_4.xlsx-GO_PD_AB-Unnamed_35
Genes (121): ABCA1, ACOD1, ACVR2B, ADD2, ADRB2, AGT, AIP, ALDOA, ALKBH4, AMER2, AP2M1, AP4E1, APOA1, APOBEC3C, ARFIP2, ARHGAP35, ATG4C, ATP5PB, ATP8B1, BAP1, BCL10, BMPR1A, BTBD8, CABP1, CALM3, CAMK2B, CARM1, CCL11, CDC50A, CELF4, CEPT1, CER1, CHMP4B, CIB1, COMMD1, CPB1, CPNE3, CTNNBIP1, DERL2, DLX1, DMTN, DNAJB2, EDN1, EED, ERBB3, EXOC1, EXOSC7, FBXL19, FGF4, FRY, FSCN2, GFAP, GLG1, GNA11, GNB1, GRHPR, GUF1, HNRNPU, IDE, ILK, INSR, KDM6B, KHDRBS1, KLF10, KMT2D, LBH, LHX5, LILRB2, LMNB1, LRRK2, MAK, MALL, MAPRE1, MYBBP1A, NDFIP2, NPFF, NSD2, NSUN6, NUCKS1, OPRK1, OTUB2, OXT, P2RX4, PIGC, PIK3CG, PPAN, PPARD, PPP1R17, PPP2R1A, PPP2R5D, PROM2, RAB5A, RAD18, RPS27A, SCAF11, SELENOS, SERINC3, SLC22A2, SLC26A9, SLC33A1, SLC6A5, SOX9, SPEM1, SPPL3, SPX, SSH1, SYT11, SYT4, TAS1R2, TCF3, TFIP11, TGFB1, TH, TRIAP1, TRPV2, TSPO, TUSC2, UBE2N, USP34, ZAP70, ZC3H8

Column: NIHMS1554664-supplement-Sup_DataSet_4.xlsx-GO_PD_AB-Unnamed_36
Genes (120): ABHD17A, ABITRAM, ACACB, ACTB, ACVR1, ASIP, BCAN, BDNF, BDP1, BIN1, C2CD2L, CAD, CDC14A, CDC34, CDK6, CEACAM1, CETP, CHRNB2, CLGN, CPA2, CPLX1, CRTC1, CSF1R, CYGB, CYP2D6, DYNLL1, EDN1, EIF2B4, EIF2B5, EPHB6, EPHX2, EPRS1, ESR1, EVL, EXOSC5, FAT1, FGF8, HLTF, HMGCS1, HSPD1, IK, INKA1, KDM4A, KDM5A, KHK, KIT, KMT5B, LAMB1, LAMTOR2, LARGE1, LGR6, LOXL4, LRRC38, MAP1LC3A, MAP2K7, MAPK3, MPV17, MYO10, MYO6, N4BP2L2, NDRG4, NEDD4, NLE1, NPNT, OGG1, OPRL1, OR2A4, OXTR, P2RX2, PARP14, PIGC, PLCE1, PLXNB2, PPP1R7, PRDM16, PRKCE, PTGES3, PYHIN1, RAB11FIP5, RCAN1, RELCH, REV1, RGCC, RIT2, RNF13, RP1, RPL5, SELENOI, SHOC2, SLC25A12, SLC25A24, SLC26A11, SLC26A2, SLC26A6, SLC38A2, SLIT2, SMAD1, SNAP25, SNCA, SNCB, SNX20, SOAT2, SUPV3L1, SYK, SYTL3, TACSTD2, TGFB2, TRIB3, TRMT9B, TXNL4B, TYRO3, TYW5, UBA52, UBC, UCHL5, USP48, UTP3, WLS, WNT9B, YIPF1

Column: NIHMS1554664-supplement-Sup_DataSet_4.xlsx-GO_PD_AB-Unnamed_37
Genes (115): ABCB1, ADAM10, AKR1B1, AP2A1, ATG4D, ATXN3, BAMBI, BRAF, BRSK2, CALB1, CALM3, CCL22, CCT8, CD300LG, CEACAM1, CFAP61, CHRNB4, CLN5, CLSPN, COG6, COQ5, COX17, CPA5, CPB2, CSK, CSNK2A2, CST7, CTTN, CYP1B1, DCLK3, DDR2, DNAJB5, DPYSL2, ECT2, EDDM3A, EFEMP1, ERBB4, EZR, FBXL15, FGF7, FGFR1, FKBP6, GATA4, GBP1, GHR, GNRH1, HEXIM1, HIF1AN, HMOX1, IER3IP1, IRGM, KCNJ3, LAMB2, LHX8, MAP3K13, METTL14, MRGPRX2, MTOR, MYL7, MYOCD, NF1, NFKB2, NIP7, NNT, NOD2, NOL3, NSFL1C, P2RY2, PDPK1, PEX16, PIEZO1, PITPNA, POLR1E, POLR2K, PPIL2, PPP1R9B, PPP3CB, PRKRA, PTGS2, RAB10, RAB11FIP5, RABGEF1, RAX, RCAN3, SAR1B, SETDB1, SFPQ, SIRT6, SLC19A2, SLC25A10, SLC2A8, SLC37A4, SLC3A1, SLC6A19, SMAD7, SORBS3, SOX4, SPR, STARD6, STAT5B, STK39, STRBP, STUB1, SYT9, TENM2, TNFRSF21, TYRO3, TYSND1, UBE2D1, UCHL5, USP35, WNK4, WNT4, WT1, YBX3

Column: NIHMS1554664-supplement-Sup_DataSet_4.xlsx-GO_PD_AB-Unnamed_38
Genes (115): ABAT, ABCG2, ABHD17C, ACE, AGAP1, ALKBH3, ALOX12B, ANO6, AP4B1, APOF, AQP5, ATP6V1G1, B4GALT1, BCHE, BMPER, CAT, CCNT2, CCT3, CD59, CHMP5, CORO1A, CRTAC1, CUEDC2, CXCL2, DDX21, DHRS4, DKK1, DNAJA4, DRD2, DTX3L, EPHA4, ETNK2, ETS1, FBXW11, FGD2, FGF20, FKBP1A, GPI, GTF3C5, HBQ1, HMBOX1, HOMER2, HSP90AB1, IDH1, ING3, INPP5F, KCNC2, KCNN3, KRT17, LAMP3, LXN, MAPK13, MAPKAP1, MBD5, MLLT10, N4BP1, NCF2, NCKAP1, NCKAP1L, NLRP7, NSD2, NTRK2, P2RX4, PARD3, PDGFB, PICALM, PIGC, POLR2A, PPP1R8, PPP6R3, PRKAR1B, PRMT8, PSMD5, PTCH1, PTPN2, PTPRH, RAB29, RAD18, RBX1, RMDN2, RPGRIP1, RPH3A, S1PR2, SELENOI, SELENON, SFRP1, SGPL1, SH3GL2, SIGLEC15, SKI, SLC17A7, SLC22A1, SLC25A38, SLC35F3, SLC37A4, SMURF1, SMYD2, SNX18, SOD1, SPARC, SRI, STAG1, SVIL, SYT12, TGFB2, TNFAIP3, TP53, TXNL4A, UBE2V1, UQCRQ, USP10, VAMP1, VAMP8, VIL1, WDR74

Column: NIHMS1554664-supplement-Sup_DataSet_4.xlsx-GO_PD_AB-Unnamed_39
Genes (111): AADAC, ABHD17B, ABHD17C, APLP2, APOB, B4GALNT1, BLVRB, CARD8, CCL2, CDC14B, CDC50B, CDK5, CLTB, CPA3, CPEB2, CREM, DGKQ, DOCK5, DRD1, EFHC1, EIF2AK4, EIF2B2, EPHA6, FCHSD2, FEZF2, FGF7, FMN1, GHRL, GNAS, GNL3, GPM6A, GPR84, H2AX, HPX, IL17D, ILK, IMPDH2, INCA1, INS, IQCE, ITCH, ITGA6, KCNV2, KHK, KNCN, KSR1, LDLR, LRIG2, LTV1, MARVELD1, MTMR2, NFKB2, NFKBIA, NPRL3, NRP2, OSBP2, PAX2, PEBP1, PEX10, PEX6, PGD, PHACTR1, PLAU, POLR3A, PRDM13, PRDX6, PREX1, PRKCD, PRKRA, PRSS37, PSMD8, PTN, PYCARD, RGS10, RNF24, SATB2, SET, SETD7, SFRP1, SHH, SIRT1, SLC25A2, SLC25A22, SLC25A41, SLC26A6, SLC43A1, SLC4A11, SMAD9, SMARCD3, SMURF2, SNAP47, SNRPG, SOD1, SPHK2, STAG1, STC2, STUB1, TAS2R13, TBR1, TCF3, TERF1, TET2, TIGAR, TMEM165, TRAT1, TRIB2, TUT7, TWF2, UCHL3, WNT9B, ZNF675

Column: NIHMS1554664-supplement-Sup_DataSet_4.xlsx-GO_PD_AB-Unnamed_40
Genes (110): ADA, ADARB2, ADRA2A, ALDH9A1, ASH1L, ATP1A1, ATP8A1, B4GALT1, BARHL1, CCNT2, CD247, CD300LF, COG2, CPA6, CRKL, CRYZ, CST7, DIS3, DNMT3A, DPYSL2, DRD2, DUSP12, EDN1, ETNK2, EXOC1, FCER1G, FGD5, FOXD1, FSCN3, GCKR, GNA11, GTF3C6, HABP4, HIP1R, HLTF, HSP90AA1, IFT74, IMP4, INKA2, ITGAX, ITM2B, JAK2, JOSD1, KCNAB1, LEF1, LRP5, MAP10, MAP2K2, MBD3, MYD88, MYO15A, NAGPA, NCOR2, NDEL1, NEURL1, NFATC4, NGFR, NMT1, NOLC1, NRG1, NRP1, NSD3, OGG1, OSR2, PDILT, PDPK1, PEX19, PHACTR2, PHOX2B, PIK3CA, PKD2, PLEKHM1, POLR2K, PRKCE, PSEN2, PTCH1, PTPA, PTPN6, RHEBL1, RIPK2, RNF125, SCAMP2, SDC4, SENP1, SENP5, SIRT1, SLC17A6, SLC17A8, SLC2A5, SLC35D3, SLC36A1, SLC7A11, SNCA, SNRNP200, SPG21, SUFU, SUMF1, SYK, TEK, TIPE3, TOM1L2, TSPAN12, TYK2, UBE2D4, UBE2I, VDAC2, WDR35, WNT3A, WRAP53, ZBTB16

Column: NIHMS1554664-supplement-Sup_DataSet_4.xlsx-GO_PD_AB-Unnamed_41
Genes (108): ACVR2A, ADNP, AFF4, AGBL2, APOD, CALHM1, CASP2, CAT, CATSPERG, CCR6, CCT2, CDH8, CEACAM6, CEACAM8, CHST12, CNGA3, COPS5, DDO, DGKQ, DLX1, DOCK9, DSTN, EFNA2, EFNA4, EMP2, EPHX2, EZR, FBXO31, GBX2, GHRL, GRHL2, HACL1, HOXB7, IL5RA, ILDR2, ILK, IPO5, ITCH, KCNS3, KEAP1, KIF18A, LAMP3, LHX8, LIN28A, LRIF1, LRRK2, LUC7L2, MAPK1, MT3, NCKAP1L, NLRX1, NOP14, NR1H2, NTMT1, NUP62, PARP1, PEX13, PKIG, PLA2G7, PLEKHA1, POLE3, POLR3K, PPM1B, PPP1R9A, PPP1R9B, PPP2R5D, PPP4R4, PRELID2, PRKACA, PRKCI, PSEN1, PSMD9, PTPN6, RAB11FIP3, RBBP5, RBP1, RCC2, RIOX2, RNF40, SFRP1, SHPK, SKI, SLC25A1, SLC25A18, SLC25A19, SLC7A7, SNCA, SPG11, SPRED2, SRRD, SSH1, ST8SIA2, STX6, SYNGR3, TAB1, TKFC, TLR6, TMC6, TMEM100, TP53, TREM2, TUBA1A, UBE2D3, VANGL2, WDR12, WHRN, WNT2, YRDC

Column: NIHMS1554664-supplement-Sup_DataSet_4.xlsx-GO_PD_AB-Unnamed_42
Genes (100): ACKR3, ACOX2, ANXA6, AP2A1, ATF5, BAIAP2L2, BCHE, BMP5, BMP6, CBY1, CCL24, CELF1, CHRM3, COG3, CRTAC1, CTSZ, DCHS1, DESI2, DMTN, EIF5A, EML2, ENSA, EP300, FLT3, GP6, HNRNPA2B1, HSD17B4, IKBKB, IL6R, JAK2, KCNA6, KCNMB3, KDM2A, KEAP1, KIT, LAPTM4B, LEP, LXN, MACIR, MAPK7, MPP2, MPZ, MTMR2, MTTP, NAALADL1, NOB1, NQO2, NSUN4, OPRM1, P2RX7, PAM, PAX4, PDGFRB, PHACTR3, PIK3IP1, PKN2, PKP1, PLA2G7, PLB1, PLPP5, PLSCR3, POLR2H, PPP1R3C, PPP1R9B, PRMT2, PSMC6, PTPRB, RBCK1, RNF13, RTRAF, SEC14L2, SIN3A, SLC1A7, SLC25A17, SLC25A23, SLC27A2, SLC28A3, SLC36A3, SNCA, SNW1, SRD5A1, STUB1, SUN2, TBCD, TDRD3, TFEB, TMEM108, TRPM2, TSG101, TUBA1C, TUT1, TYRO3, UBR5, UQCRQ, VPS72, WHRN, XRCC1, YWHAH, ZNF205, ZPBP2
